Paper: PMC8712873
Source: Rummagene, which extracts columns of genes from supplementary tables. Genes are given as human symbols even where the study used another organism, and not in the table's order.

Column: Table2.docx-0-Supplementary_Table_2_Differentially_expressed_TGFb_family_genes_in_placenta_EOPET_vs_control_1
Caption: Click here for additional data file
Genes (83): ACVR1, ACVR2A, ACVRL1, AMHR2, ATF4, BAMBI, BMP1, BMP2, BMP3, BMP4, BMP5, BMP6, BMP7, BMPER, BMPR1A, BMPR1B, BMPR2, CDKN1A, CDKN1B, CDKN2B, CHRD, COL1A1, COL1A2, DCN, DLX2, EMP1, ENG, FOS, FST, GADD45B, GDF2, GDF3, GDF5, GDF6, GDF7, GSC, HERPUD1, HIPK2, ID1, ID2, IFRD1, IGF1, IGFBP3, IL6, INHA, INHBA, INHBB, JUN, JUNB, LEFTY1, LTBP1, LTBP2, MECOM, MYC, NODAL, NOG, PDGFB, PLAU, RUNX1, SERPINE1, SMAD1, SMAD2, SMAD3, SMAD4, SMAD5, SMAD7, SMAD9, SMURF1, SOX4, STAT1, TGFB1, TGFB1I1, TGFB2, TGFB3, TGFBI, TGFBR1, TGFBR2, TGFBR3, TGFBRAP1, TGIF1, THBS1, TNFSF10, TSC22D1

Column: Table1.docx-0-Supplementary_Table1_Primers_used_in_study
Caption: Click here for additional data file
Genes (22): AMIGO2, CAV1, CCL2, CCN2, CD9, COL6A1, COL7A1, ENG, FBLN1, FBLN2, FBLN5, GAPDH, HMOX1, HTRA1, ID1, ID2, ID3, ID4, IL6, MMP11, SERPINE2, SPON2

Column: Table3.docx-0-Supplementary_Table_3_Differentially_expressed_genes_in_primary_trophoblasts_BMP2_vs_Control
Caption: Click here for additional data file
Genes (424): ABCA3, ACP3, ACTA2, ACTC1, ADAM12, ADAMTS12, ADAMTS19, ADAMTS2, ADGRB3, ADGRG6, ADGRL2, ADM, ADORA2B, ADRA2A, AFAP1L2, AGAP3, ALDH1A1, ALDH1A3, ALPK2, AMD1, AMIGO2, ANGPTL2, ANKH, ANKRD1, AOX1, ARHGAP29, ARRDC4, ATF3, ATOH8, ATOSB, ATP2B1, ATP8B1, ATXN1, BAMBI, BDKRB2, BIRC2, BMF, BMP4, BRIX1, C17orf58, CACNA1G, CADM1, CALHM5, CAMK1G, CAP2, CAV1, CAVIN2, CBLB, CCBE1, CCDC68, CCDC71L, CCDC85A, CCL2, CCN2, CCN4, CCNG2, CD24, CD9, CDH2, CEBPD, CFAP95, CHODL, CHRD, CHRNA9, CHST15, CHST2, CLDN11, CMTM6, COL11A1, COL13A1, COL14A1, COL24A1, COL5A3, COL6A1, COL7A1, COL9A2, COLEC12, COMP, CORO2B, CPA4, CPT1A, CRABP2, CREB5, CROT, CRYAB, CSF2RB, CTNNAL1, CXCL3, CYB5B, DACT1, DCHS1, DDR1, DENND2A, DGKI, DIO2, DKK1, DLL4, DLX2, DNMBP, DOCK11, DPT, DSE, DSP, DUSP1, DUSP10, DUSP2, DUSP5, DUSP6, EDN1, EFHD1, EFNA5, EFNB2, EGLN3, ELN, EML1, ENAH, ENG, ERMP1, ETS2, F2RL1, F3, FABP3, FAM124A, FAM89B, FBLN1, FBLN2, FBLN5, FBXO32, FGFR3, FGFRL1, FJX1, FOXN3, FOXO1, FRY, FURIN, FZD1, GABARAPL1, GADD45B, GALNT10, GALNT18, GAS1, GATA2, GFRA1, GJA1, GLI2, GLRX, GLT8D2, GPC4, GPR137B, GPR137C, GPRC5A, GPRC5C, GRIK2, GRK5, GSE1, GULP1, HEY1, HGF, HIC1, HIP1, HIP1R, HIPK2, HLX, HMCN1, HMGA1, HMOX1, HSD17B2, HSPG2, HTRA1, ID1, ID2, ID3, ID4, IER5L, IFITM10, IGFBP3, IGFN1, IL13RA1, IL1B, IL6, IMPA2, INHBA, INSYN2B, IRS1, ITGA2, ITGA6, IVNS1ABP, JADE1, JADE3, JAZF1, KANK1, KAZN, KCMF1, KCNE4, KCNH1, KCTD15, KIF13A, KIF3C, KLHL24, KLHL29, KRT18, KRT19, KRT34, KRT7, KRTAP1-5, LFNG, LGALS9, LIMA1, LIMK1, LIMK2, LIPA, LMO7, LOC728392, LOXL4, LPCAT2, LRP1B, LRRC8C, LRRN4CL, LUZP2, LYPD6B, MAFB, MAGI1, MAN1A1, MAN2A1, MAPK8, MARCKS, MARCKSL1, MCAM, MCUB, MEGF6, MEGF9, MEOX1, MEST, MEX3A, MEX3B, MEX3D, MGAT5, MGLL, MKX, MMP11, MRAS, MRGPRF, MTUS1, MYO10, MYO6, NACC2, NANOS1, NCAM1, NCK2, NCS1, NDRG1, NDRG4, NEFL, NEFM, NEGR1, NIBAN1, NID2, NMT2, NOG, NOL4L, NOX4, NPAS2, NPC1, NPR3, NPY1R, NRXN3, NTN1, NUAK1, NYNRIN, OSBPL3, OSGIN2, PABPC4L, PARM1, PCDH10, PCDH19, PCGF3, PCSK9, PDGFD, PDGFRL, PEG10, PELI1, PFKFB2, PGF, PGM2L1, PIK3R1, PKIG, PLAT, PLBD1, PLCL1, PLCXD3, PLEKHO1, PLPPR4, PLXNB3, PMAIP1, POU2F2, PPFIBP1, PRAG1, PRDM8, PRELP, PREX2, PRR5L, PRSS35, PTCH1, PTGS1, PTGS2, PTPRF, PTX3, PWWP3B, RAB31, RAD23B, RAMP1, RASGRP2, RBM24, RGCC, RIN1, RIPOR2, RIPOR3, RRM2, RUNX1, RUNX1T1, S100A10, S1PR1, SALL1, SAT1, SCG2, SCUBE3, SDC4, SEMA3A, SEMA3C, SEMA3D, SERPINB2, SERPINE2, SERTM2, SFRP1, SGCG, SGK1, SH2D5, SH3KBP1, SH3RF3, SHISA9, SIPA1, SKIL, SLC22A4, SLC25A15, SLC2A1, SLC38A4, SLC44A1, SLC6A6, SLC7A8, SLC8A1, SLFN11, SLIT2, SMAD3, SMAD6, SMAD7, SMAD9, SMCHD1, SNTB1, SNX25, SNX30, SOCS1, SOX4, SPECC1, SPON2, SPRY2, SQOR, SSBP3, STAMBPL1, STARD13, STK38L, STMN2, STRA6, SVEP1, SYNE1, SYT15, SYT7, SYTL5, TBX2, TCIM, TEAD2, TFAP2C, TGFBR3, THSD4, TIPE3, TLR4, TMEM119, TMEM158, TMEM171, TMTC1, TNC, TNFRSF19, TNFRSF1A, TNFRSF21, TNFSF18, TNFSF4, TP53I3, TP53INP1, TPM1, TRPC6, TSPAN11, TSPAN8, TUBA1A, TUBB3, TUFT1, UCK2, UGCG, UNC5B, USP53, UST, VASH2, VCAN, VSIR, WNT5A, WWC2, YOD1, YPEL5, ZBTB18, ZCCHC14, ZFP36L2, ZFTA, ZNF503, ZNF521, ZNF804A, ZSWIM5
